Gene lists read by software from the paper's tables and supplementary files (Rummagene). Names were converted to human gene symbols, whatever the organism studied; row order is not kept.

Genes (75): ALDOC, ANGPTL4, ANKRD37, ARHGAP45, BHLHE40, BNIP3, BNIP3L, C1QL1, CA9, CCNG2, CHAC1, COXFA4L2, DDA1, DDIT3, DOK3, DUSP5, EDN2, EFNA3, EGLN3, ERO1A, ERRFI1, FBXL8, FOS, FOXD1, GAL3ST1, GPR146, GPR155, GPR160, HEY1, HK1, HK2, HOXA13, IER3, IGFBP3, INHBE, INSIG1, INSIG2, ISG20, ITGA5, JUN, KCNK3, KCTD11, KDM3A, LNPK, LOX, LOXL2, MAFB, MUC1, NDRG1, ORAI3, P4HA1, PAG1, PAQR6, PDK1, PDK3, PFKFB4, PIK3IP1, PLIN2, POFUT4, PPFIA4, PPP1R3B, QSOX1, SERPINE1, SFXN3, SLC2A3, SLC6A6, SLC6A8, SLCO1B3, SPINK1, SPRY1, TCP11L2, TMEM45A, VEGFA, VLDLR, WDR54
Column: 41416_2024_2691_MOESM2_ESM.xlsx-Sheet1-Unnamed_1

Genes (181): ABCB6, ADM, AK4, ALDOC, ANGPTL4, ANKRD37, ARHGAP45, ARID5A, ASNS, ATF3, ATP8B2, AVPI1, BACH1, BHLHE40, BIK, BIRC3, BNIP3, BNIP3L, C1QL1, CA9, CARS1, CAVIN3, CCNG2, CCNP, CDKN1A, CHAC1, COXFA4L2, CPA4, CSRNP1, CYLD, CYP1A1, DDIT3, DMBT1, DNAJB9, DNAJC3, DOK3, DUSP4, DUSP5, EDEM1, EDN2, EEF1AKMT3, EGLN3, ELF3, ERO1A, ERRFI1, ETV5, F3, FAM110C, FAM13A, FAM162A, FEM1C, FICD, FOS, FOSL1, FTH1, GADD45A, GADD45B, GAPDH, GBE1, GDF15, GJB3, GLRX, GOLGA8A, GPRC5A, GPT2, GSTT2B, GTPBP2, HBEGF, HERPUD1, HEY1, HILPDA, HK1, HK2, HKDC1, HNRNPA1L3, HSPA5, IER3, IGFBP3, IL1A, IL32, IL7R, INHBE, INSIG2, IRAK2, ISG20, ITGA5, JUN, KCTD11, KDM3A, KLF6, KLRC3, KRT16, LIF, LOX, LOXL2, MAFF, MAFK, MANF, MAP1LC3B, MAP1LC3B2, MC1R, MNMIP1, MSANTD3, MXD1, MXI1, NCKIPSD, NDRG1, NEDD9, NFIL3, NIT1, NME2, NOG, NUPR1, ORAI3, P4HA1, P4HA2, PCK2, PDK1, PDK3, PDP1, PFKFB3, PFKFB4, PIGA, PIM1, PLIN2, PNPLA8, POFUT4, PPFIA4, PPP1R15A, PPP1R3B, PPP2R5B, PTGS2, PTPRH, PTTG1IP, QSOX1, RABGEF1, RCAN1, RELB, RIOK3, RNF144B, RNF223, RPP25L, RPS17, RRAGA, RUNX1, SAMD4A, SAT1, SDF2L1, SERPINE1, SERTAD2, SESN2, SHB, SLC2A1, SLC2A3, SLC6A6, SLC6A8, SLC9A1, SLX1B, SNX33, SPRR2D, SPRY1, STARD4, SYDE1, SYVN1, TCAF2, TCP11L2, TMEM158, TMEM45A, TMPRSS3, TNFAIP3, TP53INP2, TRAF1, TRIB3, ULK1, UPK3BL1, UPP1, VEGFA, VLDLR, WDR45B, WSB1, ZNF503
Column: 41416_2024_2691_MOESM3_ESM.xlsx-Sheet1-Unnamed_1

Genes (53): ALDOC, ANGPTL4, ANKRD37, ARHGAP45, BHLHE40, BNIP3, BNIP3L, C1QL1, CA9, CCNG2, CHAC1, COXFA4L2, DDIT3, DOK3, DUSP5, EDN2, EGLN3, ERO1A, ERRFI1, FOS, HEY1, HK1, HK2, IER3, IGFBP3, INHBE, INSIG2, ISG20, ITGA5, JUN, KCTD11, KDM3A, LOX, LOXL2, NDRG1, ORAI3, P4HA1, PDK1, PDK3, PFKFB4, POFUT4, PPFIA4, PPP1R3B, QSOX1, SERPINE1, SLC2A3, SLC6A6, SLC6A8, SPRY1, TCP11L2, TMEM45A, VEGFA, VLDLR
Column: 41416_2024_2691_MOESM4_ESM.xlsx-Combined_5x-Unnamed_1

Paper: PMC11231347
